Paper: PMC4581160
Source: Rummagene, which extracts columns of genes from supplementary tables. Genes are given as human symbols even where the study used another organism, and not in the table's order.

Column: 12014_2015_Article_9097.nxml--Genes
Caption: that HDL, being a lipid, could not been integrated in the analysis. Among these 2**4**  Main functions of confirmed MR biomarkers and their networked proteinsAPOA1APOA2APOC1APOHSELEFGA, FGB, FGGHPHDLMMP1MMP10CCL13APCSTFTHBS1SERPINA7TTRsVTN
Genes (15): APCS, APOA1, APOA2, APOC1, APOH, CCL13, HP, HSD11B1, MMP1, MMP10, SELE, SERPINA7, TF, THBS1, VTN
